Paper: PMC6877639
Source: Rummagene, which extracts columns of genes from supplementary tables. Genes are given as human symbols even where the study used another organism, and not in the table's order.

Column: 41467_2019_13342_MOESM5_ESM.xlsx-Sanger_Sequencing-Unnamed_10
Caption: analysis. In the amplicon sequencing approach, 62 mutations identified by WGS in clones AN21-1, HK**3**  Supplementary Data 3
Genes (26): AADAC, BROX, CACNA1A, COX7A2, CTTN, ECM1, FBF1, H1-2, HEXB, KLF13, LMNB2, MOXD1, MRPL40, OTOGL, PAPOLG, PIK3AP1, PLCB2, PLEKHO1, PTPN22, RAB11FIP3, RABL6, RHOBTB1, RTN3, TRAFD1, TRAM1, ZNF800
